Paper: PMC9860499
Source: Rummagene, which extracts columns of genes from supplementary tables. Genes are given as human symbols even where the study used another organism, and not in the table's order.

Column: mmc1.docx-0-Name
Caption: Supporting information
Genes (205): MCOLN2 MAPKAP1 TGFBR2 B2M NRP2 FGF9 CXCL8 SLMAP STING1 DLG1 SPARC CLC MBL2 PCMT1 VAMP8 ADIPOR2 BECN1 FABP3 BCL3 RHCG AIMP1 TRIM72 LGMN AGER ESR1 BLVRB CALML3 NGF VIL1 S100A7 ADAM22 FCGR3B ANAPC10 OAS1 PCTP PLEKHA1 GLP1R UBC LGALS3BP LCK NT5M GSTZ1 MFN2 PRNP SELENOS PIK3R1 KDELR2 ICAM2 FYN TIMP2 TGFB2 PLXNA2 ERVFRD-1 RAMP2 AQP7 PTGES MR1 MATK IL1RAPL1 PMP2 RBP7 LTC4S SDCBP CD4 COL6A3 ACP1 CKMT1A MADCAM1 HINT1 COL10A1 SELP APAF1 ICAM1 DHODH ASGR1 IGF2R NCF4 DAPP1 MB CYTH2 HLA-DRA FKBP1A GTF2F1 CD59 PGK1 CLIC1 MAD2L1 LPA RNASE2 GRIK1 FN1 IQGAP1 CYCS FCGR2A GABARAP AQP4 CCL8 SLC2A1 PTCH1 SUN2 CNKSR2 GNLY RBP4 RB1 CST3 CD40LG MSN CD3E FCGR2B PGLYRP3 ABHD14B LYZ CRABP2 RND3 SPTBN1 TRPV2 PDE5A AMBP ARHGEF1 CALM1 MMP12 ANTXR2 KCNMA1 CDC25B SYNJ2BP ZMPSTE24 DVL2 PPIA SELE PLA2G4A PTK2 HLA-B ITGAL PRIM2 GRIP1 THBS1 IL10 ERVW-1 MMP8 CFTR ACYP1 RAP2A DHFR CD69 TXNL1 HCRTR1 TOR1AIP1 KIR2DL1 CTSS PFN1 FGF4 ABL1 RNASE1 APP COMT F8 SUOX NRP1 PGRMC1 ESYT2 ACTN2 GGA1 HAGH GORASP2 FTH1 RAB5A TCL1A HSD17B4 MPP1 LMNA FKBP3 F5 PLK1 FABP5 DYSF SOD1 FBP2 FGF2 CLEC3B LALBA TRAP1 PROCR UBE2V2 IL4 SLC4A1 TNC MMP2 EEA1 HRAS GSN ZBTB16 GSTM2 GPC1 FGG GLIPR1 SCN4B ANG UBR5 FOLR1 RAC1 REG1A SCN2B QDPR CDKN2D PILRA
